Gene lists read by software from the paper's tables and supplementary files (Rummagene). Names were converted to human gene symbols, whatever the organism studied; row order is not kept.

Genes (9): ZFP69 S1PR4 TOMM5 IFITM3 FBXL12 COMMD5 CFAP73 PFN3 PSMF1
Column: 12864_2018_Article_5196.nxml--Name
Caption: with medical interest like a Hypertension-Related Calcium-Regulated Gene Protein, or the Interferon-Induced Transmembrane Protein **3**  Genes with a significant number of Repeats at the upstream promoter regionS1PR4FBXL12PSMF1IFITM3ZFP69SRY-Box 8CFAP73PFN3COMMD5TOMM5

Paper: PMC6288848
